Source: Rummagene, which extracts columns of genes from supplementary tables. Genes are given as human symbols even where the study used another organism, and not in the table's order.

Genes (354): RBL2 MAMLD1 SRSF10 MEIS2 LITAF FUBP1 TBL1X IVNS1ABP SMAD1 SIRT5 ZNF202 ZPR1 PRPF6 SNAPC5 ZNF711 RBBP4 TRIB3 MAF RNF2 ZNF430 SND1 HSBP1 NRG1 THRA SOX13 ZNF205 ZNF510 SETBP1 SSBP2 YBX1 NCOR2 SALL1 CRK IRAK1 MYT1L SUPT6H MED1 PRKAR1A PPARD TRIM27 NR4A2 ZEB2 HIF1A HPCAL1 PRR3 ZMAT3 CAND1 ZNF85 KCNIP2 NR2F2 ZBTB16 TRIM33 NDN MLLT3 NR3C1 EWSR1 FHL2 FGD1 RPS6KA5 PHB2 MAFG ZNF589 TF LRPPRC TIPARP YWHAH RAPGEF5 RNF125 H1-10 PMF1 VGLL4 BCL10 IRF3 ETS2 HELZ SMAD2 SNAPC3 TCF7L2 POLR2L ZSCAN12 AFF2 CREBL2 KLF11 STAT4 CUL5 SFPQ MED14 TLE3 SUPT7L TEF RUNX1T1 KLF12 ZNF652 LMO3 NFYC CELF3 FARSA CDYL TRAFD1 CGGBP1 IRF9 CREB1 TAX1BP1 TCF4 STAT1 ZNF134 RASSF7 TCFL5 TRIM24 ZNF91 MBD4 RCOR1 WASL ZNF74 STAT5B PHB1 TSC22D2 SERTAD2 PBXIP1 RPS6KA4 KLF9 KAT5 ZKSCAN1 ZKSCAN5 POU2F1 ZNF277 LDB2 PDE8A E2F1 KDM5B MYCN ARHGAP22 ZNF197 RYBP SMARCD2 RTF1 ZNF443 ILF3 IKZF4 PNN PTTG1IP CHD2 KDM4B NCOA1 RUVBL1 FOXO4 ZNF253 NCOA4 NONO TRIM32 GATAD1 ZNF239 CCNL1 TRIOBP ZNF107 SLC4A10 PSMD11 FOXN3 YY1 CNOT7 ZFP2 MCM6 PEX14 GTF2H1 ESRRG MTF2 MID1 RXRA ATRX TCEAL1 ZNF536 RIMS3 SMARCE1 EZH1 PCBD1 PSMC5 NFE2L1 CDK8 ZNF821 SMARCA1 CBX6 SOX4 PCGF3 TCF12 ESRRA KHDRBS1 LARP4B MED13L TRIM28 PSMD12 MKRN1 NFE2L2 ZNF217 ZNF254 MBNL2 NAA15 SMAD3 SMAD4 HR RFX5 LDOC1 SIAH2 TAF2 PPP2R1A MINK1 NCOA2 ZBTB5 ZNF611 ST18 TRIM13 ZFP30 NPAS3 MYD88 OPTN ZNF354A PLXNA3 RUVBL2 INHBA SAP18 PLAGL1 RGS6 ZNF93 MITF TIAL1 DACH1 NAB1 SP110 NFIC PA2G4 DR1 TCEA2 TLE1 PURA PDE8B SETDB1 CNPY3 GTF2H4 SMURF2 GABPB1 ZFP37 TUT4 MID2 ZNF365 ZBED4 RNF13 INSM1 STAT6 SOX5 SOX12 TFDP1 PKNOX1 POLR2K ZFP36L1 BRD3 RGS7 CSRP2 S1PR1 METTL3 ZNF124 PAWR HABP4 HNRNPD MEF2D PUF60 NR1D2 ZNHIT3 RELA ZNF32 NSD2 PBX1 MTA1 MBNL1 NCOA6 SMARCA5 SUZ12 ZNF451 HLF DEAF1 ZNF282 ZBTB22 PHF21A HNF1A ZNF43 RBM15 ZNF148 ILF2 VHL HEXIM1 ARNT2 ZMYM4 TSC22D3 ZNF274 TRIM23 ZMYM2 TFE3 TSC22D4 ZNF571 PPP1R8 ZNF140 MAZ EID1 ZNF623 PLXNB3 SNAI2 KLF7 DDIT3 SMARCA4 KLHL21 ZNF211 NACC2 TP53 MAGED1 NR3C2 ZNF45 SUV39H2 ZFYVE26 MED13 CTNNBIP1 SOX11 JUND ZNF12 USF2 CHD1L PFN1 ZMIZ1 CHD3 EIF3K HTATIP2 RBM15B NFIB SOX10 ZBTB6 RBPJ KLF6 HDAC2 RLF ZFPL1 MEF2C TBP PEG3 SCAPER TFAM CNOT8 NRIP1 KAT2A TRIM16 SQSTM1 BPTF TRIP13 TERF2 IRF2 ZNF473 ZNF41 CIITA
Column: Table2.XLSX-Table2a-Table_2a
Caption: permuted networks, demonstrating that the empirically derived networks are different from random expectation (Table **S2D**)  Click here for additional data file

Genes (364): DEDD KAT5 CELF3 PA2G4 MYCN BACH1 SOX10 BMAL1 SMAD2 MBNL2 ATF7IP POU2F1 VEZF1 TRIP13 FUBP1 SALL1 MCM6 BCL10 HTATIP2 ATMIN PRPF6 DVL1 MAGED1 MEIS2 CGGBP1 TRIM32 PLAGL1 ZNF45 CSRP2 TCF12 ARHGEF11 TFAM ESRRA RARB RAPGEF5 CHD1L SFPQ BTF3 LARP4B SMARCD3 DDIT3 TAF11 SSBP2 SREBF1 CAMKK2 FHL1 NR3C1 ADNP SNAPC5 KDM1A MEN1 PPP1R8 YY1 CDK5 KCNIP2 CNPY3 PDLIM5 SMARCD2 SETDB1 ILF2 ATRX KLF5 STAT6 HBP1 RNF2 CAND1 KAT2B NR4A2 ELF2 CBFA2T2 HNRNPUL1 CRK CREB3L2 YBX1 SUZ12 CIC CNOT4 BAZ2B COPS5 BCLAF1 CNOT8 JUND TRIP6 TCF3 SRSF10 DEAF1 HNF1A ILF3 RYBP MATR3 FARSA ASXL1 CSRP1 KLF6 H1-10 CNOT1 MEF2D CIAO1 BMP2 CREBZF CHD1 ATF2 POLR2K PNN BBX POLR2I WASL BRD1 CBX6 CBX3 TAF9 RPS6KA5 NEUROD1 NRG1 RNF13 SCAPER ANP32A ZBED4 SOX5 OPTN MAX MTA1 JARID2 BRF1 FOXJ2 PDE8B KLHL4 RUVBL1 TCFL5 E2F1 COPS2 SUPT7L LITAF MLLT3 MAZ TRIM24 MBTD1 IRAK1 HLF SCML2 RBL2 TAF2 CREBL2 TBL1X ACVR1B PRKAR1A ELOB TCF4 EGR3 PDE8A AKAP9 SMARCA4 CAMTA2 HIF1A HIVEP2 TRIOBP NCOA2 NFE2L2 PEX14 ZNF711 BCL11A NFE2L3 MED14 CHD9 ZNF195 FOXN3 NCOR2 RFX3 PKNOX1 NCALD PBXIP1 INSM1 MED1 CDYL VHL PCGF1 ZFP37 RUFY3 SQSTM1 ZBTB6 CCNT2 ENO1 PUF60 KHSRP GABPB1 CBFB SMURF2 MAF ERC1 MBNL1 NRIP1 AFF2 SOX4 EDF1 PQBP1 RUVBL2 PPARD ASH2L IKZF4 MEF2C CREM RORA HR KDM4A RFX5 SMARCE1 NDN INHBA MYNN STAT4 ESRRG AFF1 NFATC1 SOX13 PFN1 ARID4A ZMIZ1 TLE3 FGD1 HMGB3 MED24 AMOT IRF3 PATZ1 RPL6 PBX1 SETBP1 ZMYND11 BTAF1 CEBPB YWHAH SAP18 RLF NFYC VGLL4 BTBD3 CUL2 ARHGAP22 ZNF473 HSF2 RASSF7 RPS6KA4 CBX1 NAA15 ARFGAP2 PSMD11 MAMLD1 ARNT2 KAT2A TFE3 SMAD4 RBBP7 RTF1 KLF7 SMARCD1 TRIM28 NONO KDM4B TFDP1 ZNF197 SMARCA5 TRIM23 NFIC RBBP4 CBX5 CHMP1A RIMS3 HDAC4 NACC2 MID2 ZNF282 NFIB ARID1A BUD31 KLF12 HPCAL1 TNFRSF1A LMO3 FOXO4 DEPDC5 GTF3C1 MID1 TBP PLXNA3 MTF2 HABP4 ZMYM4 SNAI2 ACVR1 MINK1 BLOC1S1 GCLC BMP7 STAT1 SMARCA1 IVNS1ABP SIAH2 BTG1 TCEA2 SMAD1 RUNX1T1 CCNC CITED1 CDK8 KDM5B MED13 THRA GTF2B GTF2F1 SLC30A9 NAB1 HDAC9 CBX7 KLF9 HPCA PAWR CUL3 MKRN1 ETS2 GATAD1 NFE2L1 LHX2 HMGXB4 SOX9 ZMYM2 CHD3 RNF14 RFC1 ZNF148 KLHL21 PSMC5 CREB3 CDC5L IRF2 CUL4B CRY1 HDAC2 KLHL3 MED13L NFAT5 PPP2R1A PTOV1 TCF7L2 ABCA2 SOX11 PCSK6 CREB1 FRYL FHL2 NCOA4 SUMO1 NCOA1 ZNF365 DR1 KHDRBS1 BRD3 CRIP2 NR1D2 BHLHE40 SERTAD2 CREBBP TCF20 RCOR1 EZH1
Column: Table2.XLSX-Table2a-Unnamed_1
Caption: permuted networks, demonstrating that the empirically derived networks are different from random expectation (Table **S2D**)  Click here for additional data file

Genes (387): ZMYM2 PSMC5 PCGF3 FUBP1 TAX1BP1 SMURF2 HPCAL1 BCL10 MAF RNF2 RCOR1 ETS2 CBX7 ZEB2 ABCA2 WASL INSM1 MTF2 ZNF821 RBBP4 MEF2D KDM4A GTF2H1 ZNF202 NCOA1 GTF2F1 PSMD11 ZNF277 MAFG TNFRSF1A ESRRA BCLAF1 BRF1 MYD88 TCF20 RFX5 BAZ2B SOX4 HBP1 ANP32A PNN STAT5B SND1 SP110 PCBD1 FARSA MED14 BPTF PQBP1 ILF2 PBXIP1 MID2 HR ZNF443 TUT4 MBD4 TP53 SUV39H2 TCF3 DEDD NAB1 MLLT3 TFE3 ZBTB6 SAP18 ZNF107 CREBZF ACVR1B MID1 BRD3 HSBP1 SMAD4 RPS6KA5 TIPARP H1-10 TRIOBP LITAF YWHAH CDK8 KLF6 PHB1 PEX14 VHL CRY1 MEN1 MINK1 SMARCA4 ATF2 CTNNBIP1 CSRP2 MAGED1 BACH1 NCOA6 ZNF239 RORA BMP2 RARB AFF1 MED13 FOXO4 RPL6 DR1 BMP7 RYBP ASH2L PTOV1 TF SSBP2 MCM6 RUVBL2 NR4A2 NEUROD1 KLF9 PATZ1 ERC1 PSMD12 CREBBP TERF2 SIAH2 ZFPL1 ZNF205 FRYL EIF3K CHD9 LRPPRC GTF2B IVNS1ABP RGS6 STAT6 PDLIM5 PA2G4 KHDRBS1 BTG1 HEXIM1 PCGF1 AKAP9 CBX1 MED1 ELOB MATR3 SMARCD2 NCALD RAPGEF5 SETDB1 PURA DACH1 SNAPC3 PAWR LMO3 EDF1 ARID4A ZNF91 CIITA SMARCD3 NCOA4 ZNF74 TSC22D4 CBFB CDYL IRF9 HDAC2 NFIB FHL1 ZNF211 E2F1 CSRP1 JARID2 EWSR1 KAT2B RFX3 NFYC CHD1 HTATIP2 CDK5 MED13L SMARCE1 PPP1R8 THRA SOX13 PPARD RXRA BTF3 PHB2 TRIM32 CAND1 KCNIP2 MYCN GTF2H4 COPS2 CDC5L ZNF197 NR2F2 RBBP7 PBX1 CUL4B ZNF510 VGLL4 HABP4 CRK NFE2L3 TRIM24 PTTG1IP CREB3 NR3C1 SMAD1 MITF LDB2 TRIM28 SFPQ POLR2L HNF1A ARHGEF11 KDM5B NFE2L1 ZNF217 RNF14 NRG1 ZNF148 MED24 ZPR1 TCEA2 SOX5 SALL1 ZMYND11 HDAC9 ZBTB5 BCL11A SUPT6H METTL3 MBNL1 STAT1 TLE1 PHF21A SOX10 ZNF451 PRKAR1A TFDP1 PUF60 CIC CBX3 IKZF4 MEF2C COPS5 CNOT7 CREM HSF2 MEIS2 ZNF473 RBPJ GABPB1 HIF1A CCNC STAT4 SMARCD1 CCNT2 SMAD3 DDIT3 ACVR1 ZMIZ1 PLXNB3 CEBPB CHD3 ZMAT3 HMGXB4 ZBTB22 NCOR2 BMAL1 IRF3 TCF7L2 OPTN RTF1 HNRNPUL1 NFE2L2 RFC1 PPP2R1A LHX2 RUVBL1 TRIM33 TBL1X RUFY3 SREBF1 SUPT7L IRF2 ZBTB16 ESRRG TRIP6 TRIP13 ZFP2 TRIB3 KHSRP HLF CITED1 PFN1 CNOT8 MTA1 TSC22D3 SUZ12 FGD1 BTAF1 RLF ARID1A JUND SETBP1 RUNX1T1 TLE3 MAX ZNF41 PKNOX1 ZNF354A ELF2 KAT2A CREB1 TRIM23 MAZ RGS7 ZNF365 INHBA BRD1 ENO1 SERTAD2 TAF11 NDN S1PR1 DEAF1 CIAO1 CBFA2T2 USF2 TRIM27 PLAGL1 YBX1 KLF11 TAF2 HPCA FHL2 GCLC NR3C2 ILF3 MYT1L ARNT2 TCF4 LDOC1 KLF7 NFIC BTBD3 NCOA2 NR1D2 CBX6 NRIP1 KLF12 CBX5 CREB3L2 KLF5 TFAM POLR2K NFATC1 CUL2 RELA EZH1 PMF1 SMARCA5 SQSTM1 RPS6KA4 CAMKK2 SNAPC5 PRPF6 BHLHE40 RBL2 SMAD2 BLOC1S1 IRAK1 HNRNPD RASSF7 YY1 NONO TRAFD1 HDAC4 ATRX KAT5 CNOT4 ATF7IP TBP CRIP2 TCF12 POU2F1 FOXN3 GTF3C1 POLR2I
Column: Table4.XLSX-PPi_Interactions-Table_S4
Caption: additional confirmation of the potential functional interactions between GRFs and their correlated genes (Table **S4**)  Click here for additional data file

Genes (680): SMURF2 SATB1 FGD1 MED23 ABCA2 SREBF1 DIDO1 PAX7 SMARCA5 EPC2 ZNF18 ELP4 BCL11A NEUROD1 ACTR5 POU1F1 HAX1 GAS7 ATF2 OTX2 KCNH1 MED13 HIVEP3 HOXD4 KCNH3 NAB2 PTEN TAF1L EBF3 PER1 IL6 ZC3H14 ZNF521 GON4L KHDRBS2 EGR1 PTCHD1 CUX2 MEOX2 HIVEP2 CNBP SIRT5 NR1D2 PHF2 LHX1 RFPL3 HLA-DRB1 SUPT6H ZNF408 WBP11 PCNA EMX1 COPS3 LHX4 SIX3 UBE2K DLX6 MED19 TAF2 HOXD9 SOX6 FOXG1 LAS1L SHH RGS6 ANP32A OLIG3 EOMES ZNF81 OTUD7B PKN1 RBM10 RORA ZMIZ1 FOXP2 SOX10 CHD8 MEF2D VHL XBP1 ZNF385B TRIP10 BMP6 HIPK1 SMAD1 HIVEP1 NSD3 ZFYVE26 LHX9 ARID2 ATF7IP TLE1 PDCD11 BCOR EGF NR4A3 ZNF526 RNF112 PPARGC1A FAM171B TOP2B BMAL1 SALL2 ZNF704 TRAK1 CREB3L1 LBX2 KRABD4 ZNFX1 HOXB1 TBP HIPK2 SIRT1 ATOH1 KDM4B ENC1 BSX PLXNA2 CC2D1A NAA15 CHD5 PBRM1 DEAF1 RCOR1 KAT6B GTF2IRD2B RAX TAF1 PHF12 PLXNA1 HCFC1 CRTC1 HESX1 PEG3 AEBP2 ATXN2 POLR2A CHMP1A ERBB4 OLIG2 TARDBP POU4F1 TTF2 TIMELESS NFIX NDN AFF3 WWOX PHRF1 NFATC4 MAFB YWHAH CDK8 ZC3H7B NCOA6 MAZ ZSCAN2 FOXF2 ZIC1 ZMYND11 ZNF462 TULP4 PER3 CAMTA1 RLIM GTF2IRD2 EGR4 NDUFA13 MED13L NCS1 ALX1 AR NSMCE3 TAF1C ZNF335 NR2F2 CTBP1 NFKB1 BPTF ARNT2 MBD1 MAPK8IP1 NKX2-2 DIP2C LHX6 ARID5B CUL4B DBX2 PHOX2B CDKN1C NEUROG3 ZNF106 AKAP9 KCNH2 ERBIN MYCN ATN1 RB1CC1 RAPGEF4 HNRNPH2 CBX6 ASH1L NR3C1 CAND1 PLXND1 CRY1 KDM5B MRTFB AFF2 MAPK1 GLI2 H2BC11 PLXNB1 KMT5B EMSY STAT6 ZNF74 BMAL2 SPEN HOXD10 NR2E1 PPP2R1A ETV1 HOXD13 FLNA RARB PHF8 DEPDC5 KMT2C MAFK PTGER3 NR3C2 NCOA1 PBX1 TCF4 KMT5A JMJD1C MBNL1 KDM1A HDAC5 FOXP4 MID2 APTX DLX1 YEATS2 NPAS3 EP400 OTX1 RC3H2 POGZ HMX2 TLE3 TNF TCF25 TNRC18 KCNH7 ZNF630 SP8 LHX2 NELFA ZNF517 XPC TCF7L2 CUL2 L3MBTL2 NEUROD6 SLC4A10 ZBTB18 SOX21 RAD21 DUX4 HMGB3 CHD6 MBD5 JARID2 CHD4 ERCC3 CUL3 NOP2 PARP1 PDS5B PREX1 TBR1 USF3 SOX2 NFIA RBM27 SCAPER ARRB1 FOXK2 CENPT POU3F2 PREX2 ASXL1 GLI3 PCGF6 KDM3B UBE2L3 RAB18 MNT AHDC1 FEZF2 SMARCC1 DNMT1 BCL9L SETBP1 NKX2-1 PRR12 TEF CTNND1 ZMIZ2 KLF5 EHMT2 NCALD MBD4 DLX2 RNPS1 HHEX NCOR1 ZNF827 RCAN1 LRPPRC MID1 HMGXB3 SATB2 ZBTB20 PDE8B SOD2 FEZF1 BTAF1 RERE SOX11 IKBKG ATMIN ADNP CNOT1 FBXO7 FBXL19 CUX1 SCAF1 HEYL POU4F3 FBXO41 PAX5 TGIF1 CTNNB1 PITX3 HOXD11 ZNF713 PRRX1 PTCH1 HDAC6 DOT1L MED17 CLOCK KLF8 FOXO1 FXR1 TSC22D1 MACF1 CREM BRD4 IL2 PLXNB2 SETDB1 TBL1X TNXB NOTCH4 SAMD4B RORB HDAC2 HDAC4 ARHGEF11 PHF20 XRCC3 ELF1 CHD7 HIC2 RC3H1 DNMT3A CREBBP MED16 NPAS2 BARHL1 CASK BCL2 MED14 BIN1 ALX4 DBX1 PITX1 GATAD2A EN2 PPARD BTBD6 TRIM32 TSN LHX3 ADRB2 ERCC6 POLR3B ASB11 RBBP8 SMARCA2 COIL ASCL1 ATF6B MEIS2 HMGN1 RXRA ESR1 BAZ2A BAZ1B NEUROG2 MBD3 MYRF ZNF395 ZNF674 MAPK14 HDAC1 SP4 RBPJ TBL1XR1 SOX1 PER2 FXR2 APBB1 FOXO3 FMR1 TSC2 NEUROD2 TBX6 BRD1 NEUROD4 PIKFYVE ZBED4 IRX5 POU3F4 ZEB2 NFIC IFNG LZTR1 IL4 XPA EHMT1 SETD2 SP1 TRIM3 SOX4 CHD3 TRIM33 ERG RFX4 PAX3 ZHX2 CIC POU3F3 SMARCA4 RUFY3 TTF1 ERCC2 EMX2 ZNF8 ATXN3 PAX8 TFAM ZNF41 REST GTF2I TBX1 NR1D1 TRIM9 TGFBR1 SMARCB1 THRA SORBS2 THAP11 MECP2 ATF5 CRY2 HOXD3 RHOXF1 FUS NR2F1 HOXA1 ZBTB16 HDAC3 FOXP1 RUNX2 AFF4 HOXD12 ATF4 MEF2C ZBTB40 NFIB WNT1 APC KLF7 PAX6 TRIM8 CBL ZBTB45 PBX4 MBD6 POU3F1 ESR2 NCOR2 SND1 APP RYBP SRCAP ZNF804A PICALM GTF3C2 CDKN1B SAP130 ESRRB MEF2A PQBP1 ATXN7 MYCBP2 FOS ZIC3 HIPK3 DVL1 CDK5 DNMT3B GSX2 TRRAP PAXIP1 BEX1 MLLT3 TAF5 ZNF407 ZNF365 TCF20 EN1 ADORA2A ZNF592 MAGED1 ARX ZFHX4 CTNND2 NR4A2 NRG1 ZNF774 GATAD2B RAI1 SUGP1 SREBF2 ZIC2 KLF13 HLF KLF6 CDX2 ZDHHC15 NSD1 HDAC8 RUNX1 DTX1 DLX5 MINK1 ZFHX2 MTF1 RNF135 NSD2 MBNL2 ZNF384 TRPS1 OLIG1 LMX1B PAX2 KCNIP1 TP63 ATF7 MET KHDRBS1 ZNF292 ZIC4 TP53 ARID1B NAP1L2 SUZ12 SS18L1 PEX14 YY1 SNIP1 AATF BHLHA9 SKI TSHZ1 ALX3 SALL1 ZHX3 CTDP1 NRIP1 ZNF536 ZC3H4 IL16 THRB CTCF SOX9 NCOA2 LHX8 HOXD1 BCL11B PDLIM5 SETD1A TFCP2 CHD2 PURA KAT8 HMX3 MED15 GTF3C1 SOX3 MITF SMARCA1 FOXQ1 LMX1A HTT KMT2A KDM4A MEFV BMP4 MED12 PHF6 HIC1 ZFR BRCA2 BRD2 CAMTA2 PLXNB3 PHC1 PPARG RIMS3 MBNL3 SOX5 NUFIP1 KDM5C EGR3 FRY LARP7 UBE2I NFATC3 LBX1 FBN1 MBD2 ZNF711 ABCG1 MPRIP UBE3A ERCC8 ATRX MYT1L RFC1 ATXN1 APBB2 ATM PAX1 ARID1A THAP8 ADGRA1 NEUROG1 PAWR HNRNPUL1 NPAS4 TP73 PLXNA3 SMARCC2 ZDHHC9 CAMKK2 ZMAT2 EGR2 HES6 GSX1 EP300 RGS7 TRMT1 SETDB2
Column: Table1.XLSX-TableS1-Table_S1
Caption: cognitive disorders. We will refer to this set of 676 GRFs as “Brain-GRFs” (Table **S1**)  Click here for additional data file

Genes (55): STAT1 JARID2 E2F1 MITF CHD2 KDM5B STAT6 RFX5 BHLHE40 SMAD3 MAX GTF2B SETDB1 JUND NFE2L2 TRIM28 ZNF217 BACH1 DACH1 NR2F2 TCF7L2 PPARD SMAD1 HDAC2 ATF2 TBP CREB1 MAZ MBD4 IRF3 CHD1 RXRA NFATC1 BCLAF1 HIF1A SMARCA4 USF2 SMAD4 TP53 RNF2 SUZ12 TCF3 CEBPB CREM CBX3 STAT4 TCF12 CIITA MTF2 NFIC CCNT2 MYCN SMAD2 YY1 TCF4
Column: Table3.XLSX-Encode_Chea-Table_S3a
Caption: al., 2009, and CHD2 implicated in ASD and epilepsy (Rauch et al., 2012; Table **S3A**)  Click here for additional data file

Genes (56): MAFG NFE2L2 TCF4 HSF2 SNAI2 RFX3 TCF3 ESRRA NR4A2 MEIS2 RORA KLF5 HLF ESRRG CREB3 PKNOX1 KLF12 INSM1 RARB CREB1 SOX5 JUND SOX10 IRF9 MYCN TP53 YY1 SMAD3 POU2F1 NFATC1 STAT4 RXRA MEF2D FOXJ2 LHX2 MEF2C NFAT5 STAT6 TF RFX5 STAT1 TCF7L2 CREB3L2 PBX1 USF2 FOXO4 BMAL1 EGR3 SREBF1 TBP MAX CEBPB TEF NR3C1 HNF1A E2F1
Column: Table3.XLSX-Jolma_Jaspar-Table_S3b
Caption: al., 2009, and CHD2 implicated in ASD and epilepsy (Rauch et al., 2012; Table **S3A**)  Click here for additional data file

Paper: PMC4782181
